Paper: PMC3395696
Gene lists read by software from the paper's tables and supplementary files (Rummagene). Names were converted to human gene symbols, whatever the organism studied; row order is not kept.

Column: pone.0040741.s002.docx-0-Gene_symbol
Caption: islet cell viability and survival in vivo. The use of human- versus mouse-specific primers (**Table S1**)  List of primers used for gene expression analysis. (DOCX)  Click here for additional data file
Genes (38): PGF, VASP, ACE, LAMA5, KDR, ANGPT2, VEGFA, EPHA7, IFT74, HLX, PDGFB, COL4A1, EPHA1, ITGA1, GCK, EGR1, LOX, LAMB1, FN1, VWF, LAMC1, LAMA4, EFEMP1, ITGA2, ITGA3, ENTPD1, COL4A2, GAPDH, LAMA1, BCL2, THBD, GSN, RGS5, CD34, FGF2, ADGRF5, PECAM1, IGF2
